Paper: PMC6636643
Source: Rummagene, which extracts columns of genes from supplementary tables. Genes are given as human symbols even where the study used another organism, and not in the table's order.

Column: v1.xml-Table_1-Marker
Genes (6): DBX1 TACR1 CDH9 TRH SST SLC17A6
